Gene lists read by software from the paper's tables and supplementary files (Rummagene). Names were converted to human gene symbols, whatever the organism studied; row order is not kept.

Genes (8): F9, ATP5PF, F8, F10, F2, F3, F7, F5
Column: 13034_2017_Article_186.nxml--Unnamed_0
Caption: The study included 15 adolescents, 10 girls (F) and 5 boys (M). Table **3**  Adolescents’ characteristicsF1F2F3F4F5F6F7F8F9F10M1M2M3M4M5

Paper: PMC5629782
